Gene lists read by software from the paper's tables and supplementary files (Rummagene). Names were converted to human gene symbols, whatever the organism studied; row order is not kept.

Genes (340): A1CF, AAK1, ABCD4, ABHD5, ABLIM2, ACTN2, ADAMDEC1, ADAMTS14, ADGRF3, ADH5, AGAP1, ALDOB, AMER3, AMZ1, ANGPTL1, ANKH, ANO6, ANP32E, ANXA4, APOL6, APOLD1, ARAP3, ARHGAP5, ARHGEF39, ATCAY, ATP2A2, B3GAT3, BBOX1, BCDIN3D, BGLAP, C20orf203, C2CD4A, C7orf57, C9orf72, CAB39, CACNA2D4, CACNB2, CBL, CCNA2, CCNG1, CCR2, CD109, CD177, CD1A, CELF4, CENPB, CEP350, CFAP410, CFAP44, CHAF1B, CHM, CHST6, CLIC4, CMKLR1, COPS2, COX18, CPOX, CSAG1, CSAG2, CSAG3, CSRNP3, CTC1, CYP4V2, DAZ1, DAZ2, DAZ3, DAZ4, DAZL, DDAH1, DDB2, DDHD1, DDX3X, DERL2, DNAJC25, DPAGT1, EEF2KMT, EGLN3, EGR1, EPHB1, EVI5, EXT2, EXTL2, FAM107A, FAM13B, FAT2, FBXO10, FCER2, FCRLA, FHL3, FLT1, FOXC1, FUT1, FZD4, GABRB2, GALNT10, GDAP2, GGPS1, GIPC3, GPR107, GPR26, GRAMD1C, GRB2, GRIA2, GRIA4, GXYLT1, GYS1, HBS1L, HECTD2, HECW1, HIPK2, HMGCS2, HNRNPH2, HRH1, HS6ST3, HSDL2, ICOSLG, IKZF3, IL17RE, ILDR2, ING3, INO80D, IQSEC1, IQSEC3, IRAK1, ITGA9, ITIH5, KBTBD13, KCNB1, KCNJ14, KCNQ3, KCTD6, KIAA0408, KIAA1755, KITLG, KLHL15, KLHL24, KLHL31, KNG1, KNSTRN, KRT5, LARS2, LILRB5, LIN28B, LMBR1, LRRC20, LYPD5, MAGI3, MAN1B1, MAP3K13, MAP4K4, MAP7D1, MAPDA, MAPK10, MCCC2, MCM3, MEOX2, MLLT11, MON2, MRPS35, MRTFB, MS4A1, MS4A4A, MSRB3, MTCL3, MTHFR, MTRF1L, MXI1, MYO1B, NAALAD2, NAP1L1, NDUFAF5, NECTIN3, NHLRC3, NIPAL1, NOS1, NPAP1, NPEPPS, NRG4, NSD3, NSF, NSL1, NT5C2, NUP133, OBSL1, OLA1, OLFML1, OSBPL11, OSBPL3, PAFAH1B2, PCDH7, PCDH9, PDCD6IP, PDGFRA, PDHA1, PDK3, PERP, PIK3R5, PIP5K1A, PJA2, PLAGL2, PLIN5, PM20D1, PMP22, PNPT1, POLR3F, PPL, PPP1R12B, PPP1R3B, PRDM15, PRKAR2B, PRSS12, PSG11, PSG2, PSG3, PSG5, PSG6, PSG9, PTPRT, RALY, RANBP6, RAP1B, RAPGEF6, RASSF8, RBAK, RBM18, RBM47, RBPMS, RELL1, RIC3, RMND5A, RNF122, RNF214, RUNDC3B, RWDD2A, RYBP, S1PR3, SAMD12, SDK2, SEL1L, SH2D4A, SH2D5, SH3BGR, SHQ1, SIAH3, SIRPB1, SLC13A3, SLC1A1, SLC36A3, SLC39A14, SLC44A1, SLC6A2, SLC9A1, SMC2, SNAPC3, SOCS2, SORBS1, SOWAHA, SP7, SPAG16, SPAST, SPCS3, SPINK8, SPRY2, SRGAP3, SRSF8, ST6GAL2, STC1, STK17A, STK17B, STOM, STOML3, SUGCT, SULT1A2, SUMF2, SYF2, SYNPR, SYT14, SYT9, TANC1, TATDN3, TCAF1, TCAF2, TFCP2L1, TGIF2, THAP6, TICRR, TKFC, TMEM183A, TMEM213, TMEM25, TMEM39A, TMEM65, TMOD1, TMPRSS11D, TMTC1, TNMD, TOX3, TP53INP1, TPCN1, TRIB1, TRIM2, TSBP1, TSPAN12, TTI2, TUBB, TYRO3, UBE2D4, UBN2, UMPS, UNC80, UPK1B, USB1, VGLL2, VPS26A, WARS1, WASHC5, WDR26, WDR33, WDR93, XIRP2, ZC4H2, ZFAND5, ZFP14, ZIC1, ZNF124, ZNF250, ZNF280D, ZNF324, ZNF335, ZNF396, ZNF471, ZNF548, ZNF594, ZNF606, ZNF626, ZNF778, ZNF780B, ZNFX1, ZSCAN32, ZSWIM4
Column: pone.0113735.s001.docx-0-GENE
Caption: of 179; miR-518b: 4 out of 42; miR-520h: 65 out of 509 (Table 4; **S1**)  Function of target genes of miR-516-5p (miR-516b-5p) in relation to pregnancy. (DOCX)  Click here for additional data file

Genes (503): AAK1, ABCA1, ABCA5, ABCC9, ABCG2, ABHD2, ABHD5, ABL2, ABRA, ACAD8, ACBD5, ACP1, ADAM18, ADAM22, ADAMTS5, ADAMTSL3, ADGRB2, AGGF1, AHCTF1, AHRR, ANGEL2, ANGPT1, ANKRD28, ANLN, ANO6, ANXA4, APBB2, ARCN1, ARLN, ARMC1, ATL1, ATP6V1C1, ATXN1, BACE1, BAGE3, BAGE4, BAGE5, BCDIN3D, BCOR, BDH2, BET1, BNIP3L, BPNT2, BRD1, BRWD1, BTAF1, C5orf24, CALU, CAMK2N1, CAPN2, CAPN7, CBX5, CCDC198, CCDC83, CCNB1, CDC42BPB, CDKN1A, CDKN2B, CDS1, CELSR3, CEP126, CEP164, CEP57, CFAP418, CFAP65, CGA, CHD2, CHD9, CHIC1, CHM, CHUK, CILK1, CKS1B, CLCA2, CLEC16A, CLEC2D, CLEC5A, CLSPN, CMAS, CMPK1, CNOT6, CNOT6L, CNR1, CNTLN, CNTN3, COLEC10, COPS8, COX20, CPEB3, CPSF6, CRCT1, CREBRF, CSMD3, CTSS, CYB5B, CYP20A1, CYP4F2, CYP7B1, DAB2, DBT, DBX2, DCBLD2, DCC, DCDC2, DCLK2, DCTN4, DCTN5, DCUN1D3, DCUN1D5, DDOST, DDX27, DDX46, DDX6, DDX60, DENND1B, DGKE, DIAPH2, DIDO1, DLG2, DMD, DMP1, DNM1L, DOK6, DPH6, DPY19L2, DRC8, DSEL, DSN1, DYM, E2F1, EBF3, EDNRA, EEA1, EHD3, EIF2S1, EIF4E, EIF4G2, EIF4G3, ELAPOR1, ELK4, ELL2, ENC1, ENTPD4, EPB41L2, EPDR1, ETF1, ETV1, EVA1A, F3, FAM177A1, FAM20B, FAM89A, FBN1, FBXL2, FBXL3, FBXO33, FBXO39, FBXW11, FCF1, FGF18, FIBIN, FLRT2, FLRT3, FMN1, FURIN, FXN, G2E3, GABRG1, GBP6, GCH1, GDA, GFER, GIMAP4, GLCE, GLRX, GMCL1, GNA14, GNAI3, GNL3L, GNS, GOLGA1, GOLM1, GORASP1, GOSR1, GPATCH11, GPCPD1, GPLD1, GPM6B, GRIA3, GRIN3A, GRIP1, GRK3, GRM5, GSKIP, GSTT2, GTF2H5, GTF2IRD2, GTF2IRD2B, GTF3C3, GZF1, HECTD2, HEPH, HIF1A, HIPK2, HOATZ, HOGA1, HOOK3, HS6ST3, IFNAR1, INPP5F, INSIG2, IPO5, IRAK4, IRS1, IRX6, ITFG1, ITGAV, ITPKB, ITPRID2, ITPRIPL2, IYD, JAK1, JAZF1, KATNAL2, KBTBD3, KCNE4, KCTD18, KHDRBS1, KIF26B, KLB, KLF10, KLF12, KLHL15, KLHL2, KLHL29, KLHL32, KPNA1, KPNA3, KRT6C, LAMP2, LARP4B, LBR, LHX8, LIMK1, LIN28B, LINGO1, LRP8, LRRC10, LRRFIP2, LRRTM3, LUC7L3, LYRM2, LYSMD3, MAGI3, MAP3K2, MAP3K9, MAP9, MAPK9, MARCKS, MBNL1, MBNL3, MBTPS2, MCM9, MEF2A, MFF, MGAT4A, MKLN1, MOSMO, MOSPD1, MSANTD4, MSH3, MSL1, MSL2, MTCH2, MYCN, MYO3A, NAALADL2, NAP1L5, NCAM1, NCAM2, NDFIP1, NECAB2, NIBAN1, NOD2, NOX4, NPAS2, NPAS3, NR2C2, NR4A2, NTRK2, NUFIP2, NUTM2G, OCLN, OCRL, OGA, OLR1, OPALIN, OR7A5, OSBPL10, OSBPL3, PAFAH1B2, PAH, PAK2, PANX1, PAPOLG, PBK, PCDH7, PCDHAC2, PCK1, PCNP, PEX11B, PFN2, PHACTR4, PHF14, PIAS2, PIBF1, PIK3R1, PIKFYVE, PITPNA, PKHD1, PKN2, PLEKHA1, PLEKHA8, PLEKHM3, PLOD2, PMAIP1, POLR3F, POU3F2, POU4F2, PPP2R3A, PPP2R5C, PPP6C, PRCP, PRICKLE2, PRIM2, PRKAA2, PSD3, PTAR1, PTBP3, PTGFRN, PTK2, PTPN1, PTPN13, PUM2, QKI, QRSL1, RAB11B, RAB22A, RAB39B, RASGRP1, RBM15B, RBM41, RBPMS, RBSN, RCAN3, RFX4, RGPD5, RGPD6, RGPD8, RGS2, RHOA, RHOV, RIMBP2, RIMKLA, RIT1, RND3, RNF125, RNF145, RNF19A, RNF216, RRAGD, RRN3, RSL24D1, RTCA, S1PR3, SALL1, SART3, SASS6, SATB2, SCML1, SCML2, SDC2, SEC14L2, SEC23IP, SEC24A, SEMA5A, SENP1, SEPHS1, SEPTIN8, SERINC1, SESTD1, SETD4, SFMBT1, SH3TC2, SHANK2, SHE, SHQ1, SIGLEC11, SIGLECL1, SIN3B, SLC31A1, SLC35A5, SLC41A1, SLC67A2, SLC7A11, SLCO1B3, SLF2, SLK, SMAD2, SMAD3, SMAD7, SMIM12, SMIM7, SMOC2, SNX18, SORL1, SPRY4, SPTLC2, SRGAP2, SSR1, ST8SIA1, ST8SIA3, STK17A, SYT1, TAF5L, TBC1D15, TBL1X, TBX1, TBX18, TCERG1, TENT5A, TET3, TFAM, TGFB2, THAP2, THAP6, THRA, TLCD5, TLN2, TLR5, TM9SF3, TMEM123, TMEM135, TMEM243, TMEM245, TMOD2, TMPO, TNN, TNRC6A, TNRC6B, TOMM22, TOP2A, TOX3, TRIM13, TRIM22, TRPC5, TTPAL, TTYH2, TYW5, UBA6, UBE2W, UGP2, UNG, USF3, USP18, USP9X, UTP14C, VAMP4, VAV3, VCL, VLDLR, VPS13D, VPS26A, VWA5A, WDR35, WNK1, XPO4, ZBTB1, ZBTB34, ZBTB37, ZBTB6, ZC3H12C, ZFP42, ZFP91, ZMAT3, ZNF140, ZNF200, ZNF229, ZNF280B, ZNF318, ZNF365, ZNF564, ZNF587, ZNF608, ZNF618, ZNF621, ZNF670, ZNF697, ZNF704, ZNF793, ZNF81, ZNF84, ZNF99
Column: pone.0113735.s004.docx-0-GENE
Caption: of 179; miR-518b: 4 out of 42; miR-520h: 65 out of 509 (Table 4; S1–**S4 Tables**)  Function of target genes of miR-520h in relation to pregnancy. (DOCX)  Click here for additional data file

Genes (41): C1QTNF2, C5orf46, CCDC69, CD5, CPEB1, CTNNBIP1, CXADR, DGCR8, FBXO3, FRMD6, HNRNPUL1, LPIN1, LTAP1, MR1, MYO10, MYOD1, NCAPH, NSG2, ORC5, OTP, PARP11, PKNOX1, PLEKHH2, PRDX6, PRUNE1, PTPRU, QKI, RAP1B, RNF150, SLCO4C1, SPATS2L, TOLLIP, TSN, VAPB, WNK1, ZNF185, ZNF264, ZNF282, ZNF554, ZNF608, ZNF827
Column: pone.0113735.s003.docx-0-GENE
Caption: Function of target genes of miR-518b in relation to pregnancy. (DOCX)  Click here for additional data file

Paper: PMC4266496
